Paper: PMC8065449
Source: Rummagene, which extracts columns of genes from supplementary tables. Genes are given as human symbols even where the study used another organism, and not in the table's order.

Column: jpm-11-00246.nxml--Gene_Name
Caption: Mendelian-inherited genes were presented in the results of the DisGeNET and PubMed search. In **Table 1**  Top five genes related to the Mendelian forms of obesity, selected according to the number of gene-associated PubMed abstracts. N.Diseases and N.PMIDs were retrieved as a result of the DisGeNET search for a given gene, and denote the numbers of diseases and PubMed identifiers, respectivelyObesity/PubMed 2FTOPOMCMC4RLEPR 3BDNF
Genes (5): BDNF, FTO, LEPR, MC4R, POMC
